Gene lists read by software from the paper's tables and supplementary files (Rummagene). Names were converted to human gene symbols, whatever the organism studied; row order is not kept.

Genes (10): AKT1, GRB2, HSP90AA1, MAPK1, PIK3CA, PIK3CB, PIK3CD, PIK3R1, SRC, STAT3
Column: medi-103-e39338.nxml-Table_1-Gene; medi-103-e39338.nxml-Table_3-Target

Paper: PMC11332823
